Paper: PMC12724098
Source: Rummagene, which extracts columns of genes from supplementary tables. Genes are given as human symbols even where the study used another organism, and not in the table's order.

Column: KCBT_26_2450849.nxml-Table_1-Targets
Genes (6): GAPDH, NANOG, POU5F1, SOX2, TP53, ZNF280B
